Paper: PMC12130576
Source: Rummagene, which extracts columns of genes from supplementary tables. Genes are given as human symbols even where the study used another organism, and not in the table's order.

Column: IMT2-4-e70040-s001.xlsx-Table_S1-Unnamed_1
Genes (6): IL10, HK2, GAPDH, IL17A, LDHA, PKM
